Paper: PMC6681457
Source: Rummagene, which extracts columns of genes from supplementary tables. Genes are given as human symbols even where the study used another organism, and not in the table's order.

Column: nihms-1040524.nxml--PMTs
Caption: Per TCGA, 17% of patients with SCCHN have genetic and expression alterations in NSD1 (**Table 1**)  Selected protein lysine and arginine methyltransferases (PMTs): frequency of genetic/expression alterations per TCGA and clinicopathologic significance in SCCHNProtein lysine methyltransferasesNSD1• Inactivated mutant NSD1 is associated with the immune cold phenotype [18]NSD2NSD3EHMT2EZH2Protein arginine methyltransferasesPRMT1PRMT5
Genes (7): PRMT5 NSD3 NSD1 PRMT1 EZH2 EHMT2 NSD2
